Gene lists read by software from the paper's tables and supplementary files (Rummagene). Names were converted to human gene symbols, whatever the organism studied; row order is not kept.

Genes (676): TLE6, GIGYF2, GHRL, NECTIN2, ERO1A, GRM1, HLX, GATA1, USP7, RBBP4, ZNF20, PLPPR4, CX3CL1, NFKBIA, NEK10, C5AR1, ALS2, STRN, UCP3, CACNA1F, CCL5, MYO7A, UCN, PLAGL1, TBC1D14, GLI2, MITD1, GRIK2, ITGB1BP1, PIGV, SIN3A, CDC34, PCNA, BAD, MAPK3, OPHN1, APCS, KLRK1, CDC5L, SLC39A3, TBX1, EPO, PHLDA2, NRARP, RPS10, SLC27A2, MASP2, ERAP1, KDM5D, ME1, CACNB3, GAS2, CLEC4E, RPS6, ATF1, DST, SUN5, TNIP2, CFAP96, GNA13, CNMD, MYH7, DNAJA3, VAC14, EIF2AK2, PDCD6, AKR1D1, CXCL8, OR2A25, IL23A, WDR43, PRKCQ, SH2D5, EXOC1, PAK1, DSPP, FGFR1, UTY, XRN2, CBX5, NT5M, NOTCH1, PPARGC1A, ASXL1, WNT7A, TTL, SLC39A2, AP2M1, IRF1, APOA4, SALL1, SMAD5, CFAP54, MUCL1, RHOA, SOX6, STT3B, RBIS, CDK5, CAV1, NAALADL1, GRIN1, EGF, SLX4, MSH2, FBXO24, ITK, SUFU, MFN2, BPNT2, NLGN3, SLC9C1, SLC9A6, PEX6, CARMIL2, ACTR5, ZEB2, CTSV, CDC42EP1, SLC25A4, CRH, MTMR2, PARP2, USP16, TNFRSF1A, JAK2, FAS, OR52A1, CAP1, MZB1, ARHGAP18, SEMA4F, KLHL26, DAB2IP, CLCF1, HAX1, GMFB, RPL28, OSGIN1, SRC, BCL2L1, NDUFA1, MOGAT2, TF, FAM133B, STAM2, PRKN, TNFRSF11A, KBTBD7, PIK3R2, BMF, LGALS1, XBP1, HEPH, DDX3X, PLEKHG6, TGFB3, SETDB2, NDC1, AMH, RAB29, CSNK1E, SRF, CDH12, MAP1B, DEFB4A, OSGEPL1, DCK, FGF9, PTK2B, SHROOM2, AVPR1A, KCND1, COX15, RING1, CNOT2, TULP1, CDC14A, CDK5R1, MEF2A, TGFB1, CD72, KCNN4, MNT, GPR55, PRKAR1A, OGT, KATNAL1, ERFE, OR10K1, OXA1L, DAP, PRKAR1B, TMED2, LRGUK, PTGES2, TLL2, ASH1L, DLGAP2, CRTAM, LOXL4, CASP3, CTIF, ANAPC16, CLEC9A, NUDT5, DRD1, CACNA1H, PAX2, KLHDC8A, DCLK1, GPIHBP1, ACER3, DUSP10, NUP37, HCN1, NCBP1, FGF3, LEMD2, LLGL1, GLI3, NDNF, ADGRA3, PHB2, DCHS1, BAMBI, HOOK1, PTCH1, KIF23, AGER, BRCA1, PSMD9, UNC13B, SLC30A4, CD244, WNT16, NFAM1, FXYD7, CD33, ZNHIT1, FAF1, POLG2, P2RX3, TOR1A, MOCOS, MSX2, IFIT1, H3C4, OR1L4, CSPP1, ARID1A, SUMO2, KRT31, SGIP1, SREBF1, PAM, STAT3, LPAR1, BCL6B, OLFM4, RAP1GAP, TNR, ACSS1, CBX8, PRKCI, DLL4, CHKA, CTSZ, ARID5B, TERF1, ATF3, ALG1, KCNN3, NPR2, NOS3, SLC36A2, RAB6C, ACP7, POU3F4, CD19, MTMR7, GRIK5, PLA2G2A, INSL4, RADIL, PTGER4, XRCC4, NEK9, SKP1, MALT1, BMPR1B, GNAI1, ADRA2A, PRKAB1, CNGA2, GDF3, CD36, ALB, PACSIN1, ADSL, COX5B, STK33, RPS27L, GAPT, RARS2, TLR5, INHBC, MMP8, CERT1, BTN3A1, RABGEF1, ATP8A1, PPP3CA, MED1, STK32A, PROX1, ZDHHC22, UPF1, CXCL11, VAMP2, ACAD8, VHL, PCSK1, PSMA1, ABI2, SEMA3A, NINJ2, ANXA13, DTNBP1, C1QBP, PJA2, DNAH7, HNF4A, DNMT3B, SAP30, SERPINB3, CLCN1, PYCARD, RALGDS, SMN2, CACNA1A, SFRP2, PMEL, PSMD10, TREM2, SEC13, KCNH7, WFS1, RNF144B, TIAM1, EGFR, MIS18A, SULF2, CLASRP, ADAM8, TAF9, CTTNBP2, CXCL10, AHI1, HSPD1, SNX9, RBM22, TBC1D21, PLPP7, CUX1, IMP3, FCN3, MICALL2, GAST, CENPH, KIF26B, NUSAP1, IRAG2, PIK3R1, TSPY4, LTF, PARP9, BMAL2, A2M, PIK3CA, ARIH2, EBF1, ATP5F1C, ARRB2, ANXA5, COL1A2, HIF1A, HDAC6, ANK2, PPIF, KLHL40, GRHPR, HOMER3, SLIT2, CD55, ST3GAL5, ADCY6, CD34, NCF1, LINGO4, KCNG3, DNAJC2, PRIMPOL, CPNE1, APOL1, ALDH7A1, DTX3L, MBD3, RNASE2, NEXN, ERN1, SKA2, ATAD2B, LSM14A, GPT, CHRND, SERPINE1, GATA3, GSK3A, VCAN, SMARCAL1, MASP1, CHST2, SF3B6, SH2B1, SCN11A, TNNC1, SNAP29, RRP12, NLRP3, EFNB2, ITGAD, GLUL, SYT17, TRIM16, KRTAP20-3, HSP90AB1, SPEF1, MYOCD, SYN2, TMC8, SLC39A5, POLG, SUN2, SLC27A6, TNNC2, HNF1A, SLC35D2, MRPS22, SLC20A2, MAGEA3, UBA7, OR4F6, FOXJ1, RMC1, TNF, LELP1, PTPN5, FOXA3, CBX7, TRAT1, MME, GJA1, SLC35B2, CCL28, ACAD11, THBS2, RFC1, GADL1, PIP4K2A, TLE4, RAD21, F12, STEAP3, PURB, VPS33B, OBSL1, RPLP1, ADGRG1, ADIPOR2, FBXO9, UBE4A, HNF1B, PSME3, ASPN, PLCXD3, PGLYRP2, MTAP, TRIM11, GMFG, ECT2, SCAP, DOCK4, CAMK1, OR10AC1, CNR1, ADH4, WT1, IKBKB, HEXB, SLC18A2, ACVR1, GNAS, ZNRF1, AQP9, LY96, EDN1, STAG2, PCDHGA1, ADAMTS8, RPS9, KLHL21, NLRC3, MCUB, NGDN, GRIN2A, ZNF564, GPRC5B, MAOA, EDN3, APEX1, NMUR2, FZD4, TAOK1, MTM1, HPS4, XYLB, GTF2H2, KANK1, TSPO2, SOX11, NGFR, NRXN2, LOXL2, STX3, GABRB1, ETFBKMT, ANO6, P2RY12, PON1, OR2T11, NRP1, AKAP12, ATP5F1E, TOPORS, DEFB118, COL4A1, CALM3, CDC123, BBS12, PLA2G3, IL10, SMAD3, SIDT2, MSTN, SNX4, HSPA5, RACK1, SYT3, ERCC6, GNRH1, RGS2, STAT5B, ZNF207, PIP4K2B, NOX4, SRP9, NHP2, SLC4A7, TAF1D, ING1, GNG3, BIRC7, RAB21, NUP58, KDELR3, SCN4A, CEACAM1, MTCL1, OR2AE1, CGGBP1, CSNK1A1, RUNX2, SLA2, SH2D1A, CABP4, DUSP5, CPS1, SLCO2B1, RPS25, NOLC1, PSMB9, NOS1, MFF, AGAP1, LIN7A, KRTAP4-9, TBK1, NME2, PRKCD, ARHGEF19, NTRK2, PLA2R1, ADCYAP1, LIG1, LRRK1, EDEM2, CRB1, AP2S1, OR13J1, NDUFA13, AIMP1, RAB23, PLCB1, HYAL1, PLK2, GRK4, ERCC3, BCL2L10, KIT, SNRK, CCL19, RBM26, MAP2K6, SYN1, HLA-A, PECAM1, CA7, CYP2B6, PIK3C2A, GRB2, DNAAF4, KIF1B, RPSA, OXT, SLC1A2, HR, LMAN1, SLC16A8, CCDC50, IL18RAP, HYAL3, KCNE2, HOXD11, IL12A, BCL2L11, GPCPD1, PPP2CA, ATP1A1, OSBP2, HRAS, GLRA3, CD48, CCL18, NUP93, MICAL3, LRP6, HNRNPU, VIL1, GGA1, GOT2, FGD1, FZD9, RCHY1, RBP4, UBE2D2, ZBTB1, ICAM1, SPTLC1, ZNF639, SLC25A21, COX10, SEC24B, COPE, SULT1A1, SIRT2
Column: pone.0200003.s006.txt--Unnamed_234

Genes (656): DPP4, EYA1, ARRDC3, PID1, IL11, CCT6A, ZBTB16, ATP6V0C, APC, RPN2, TRDMT1, LOXL2, PLA2G15, TCTN2, FABP9, SAXO1, TMBIM1, COL4A6, ETV5, BICD2, GPS2, ACVR1, NOS2, PLIN5, IL20RB, SOX2, DDN, HMGN4, PPP3CB, ATP7A, SNRPA, IL6R, EREG, COBL, INTS2, GSPT1, SLC9A7, TIE1, AKAP4, ASIC1, SLC33A1, PRNP, GPM6A, IFNA4, HORMAD2, STX17, TMEM79, NDUFS5, NFS1, DCTN4, TAOK2, FOLR1, SLC25A5, NCK2, CXCL8, FAM3D, PRKAR1B, NXF1, CDKN2B, GFM1, SRD5A3, CCL20, SRD5A2, LDB1, ANXA1, PLA2G2D, COL8A2, DMTN, YAP1, ATP8B1, FGF5, NDUFV2, SERPINF1, TAB1, CDHR5, HPR, FARP2, STC1, HSPB8, GCSH, FRZB, SRP68, ATM, LEP, IL6, SMARCE1, GSK3B, PLEKHM2, UBE4B, OSR2, PRPS2, RFX3, HDAC4, DENND4B, ITGA6, FGR, PKD1, DBR1, PRKACB, GRB7, SAR1B, DERL2, STK10, AP2S1, SNTB1, BRSK1, HSPB7, VAPB, CHMP5, PKP2, CRTC1, MAPDA, CTNNA1, CA3, PSEN1, SLC24A4, TNFSF4, C5AR2, LTA4H, SLC10A4, EZH1, ADD3, CCL24, TNK1, RHOB, HLA-A, CPEB1, SLC4A8, BPNT1, RPP21, HAND2, DUSP10, ARHGAP15, RAI14, HDAC1, PAX2, NUMA1, S1PR1, MMP14, HIP1, NFKB1, VCAM1, ANK3, PLXNB1, STING1, KIF2B, ADRB2, COLEC10, SNRNP25, S100B, NOS1AP, NGFR, LCP2, TAAR6, CNDP1, SLC1A3, ZIC1, FOXL2, IL2RA, ACKR3, TBC1D8, MSX2, ZC3HAV1, NIPA1, PNPLA8, VPS41, RIC8B, EVL, TSPO, CTNND2, RPS6KA3, LAMTOR5, NECTIN4, BLOC1S5, RAD9B, VPS37B, RBMX2, SCN5A, RAD18, OR4F15, BTG2, KNG1, CCL19, GDF7, WWTR1, VDAC3, BMP2, SNX6, CNTF, CCNA2, ITSN2, TRIB2, ENO1, TXK, NCSTN, SRI, RAB3A, F11, IL17RB, IFITM3, CHUK, KRTAP13-1, COPS8, COL2A1, CELSR1, JAG1, KCNA7, SKI, MEOX2, TYRP1, AR, GPER1, CD244, INTS13, LYN, PRDM5, MAP3K9, SNF8, NUP85, CIB1, ESX1, CHRNA9, ARHGDIA, NFKBIA, TPX2, PRKACG, NEDD1, ALDOA, TUBAL3, PHETA2, HHIP, SLC24A1, SLC7A5, SAMHD1, PAK2, AVPR1A, DVL1, FBXO44, ZNF320, ITGA2, IFIT2, CGAS, UBC, SLC25A6, CTNNB1, EHMT1, ARF1, VAMP2, PHF23, PTCH1, TMED2, NF1, CDH8, PRKG2, FOXP3, RBBP4, MYO9A, ADRB3, GRIN2B, SLC26A5, GRIN1, RMDN1, PYDC1, WASHC1, RASSF2, INSR, CLCN6, TRIM68, LPAR3, JAML, RPL35A, DRD5, FEZ1, DUSP9, GHRL, ASNSD1, MTHFD1, TENM1, RAD51B, PLOD1, JUN, ZP3, PEX13, PLS1, STRBP, ANXA13, SKOR1, RBBP8, BRD8, ECHS1, STOML2, TERB2, PRKRA, AURKB, TWIST1, HOXA10, PTPN2, SLC24A3, FGF2, ALX1, BIN3, GABRB2, OR7A17, MAPKAPK5, SMARCA2, ELAPOR1, SUDS3, PERP, TCF7L2, SNX16, OXTR, P2RY11, RNF144A, MSN, SLC30A8, KRT72, SNX32, PDE2A, PDGFA, ZNF296, POLR3B, CFTR, SLC19A3, KCNK2, DAB2IP, IFNG, SELENOP, OS9, CDC37, KLRK1, LRRC4B, EHD4, ANO7, SVIL, PHF13, FTO, STIM1, GRK2, ZCWPW1, ALDH3B1, CCL7, ADHFE1, MSL2, BCL2L1, CACNG3, MTOR, DNM1, CAMK2N1, SLC16A11, TADA2B, ABLIM3, BGN, ITGAV, CST3, ANAPC1, SNAP29, PPARG, IFNGR1, EXT1, OR51E2, USP48, LEF1, KLB, MAPRE1, UBXN1, DVL3, RANBP3L, ARHGAP44, NEK10, BMPR2, OR6C3, BRCC3, BMP10, POPDC1, PDE4B, DGKI, LRRC4C, XIAP, ERBB2, MBTPS2, LAMA5, VLDLR, RPS27A, L3MBTL1, SLC4A11, EDEM2, SPX, RTKN, ZPR1, GNG12, NDUFS6, OR2A14, MRPL17, LRRK2, ENPP1, TXNDC5, NLRP2B, FGFR3, SLC23A1, DLGAP5, ERLEC1, DLD, SLC25A42, SIX3, EDN3, AIFM1, SYT1, EXOSC8, SOD1, BATF2, SORT1, UCP2, PNLIPRP2, ATP8A2, TUBG2, RAB27A, MME, MMP1, EDF1, IDH3G, TRPM6, ALB, ALOX12, RPL36A, GIPR, CACNB4, NEFL, SLC22A5, NCOA1, TECR, B3GAT3, PTK2, CRBN, PTP4A2, HNRNPC, TIMP4, SLC35F6, KCNK4, FMNL1, CIITA, PSMD11, FKRP, TNFAIP8, PODXL2, NTF4, BUB1B, SYCP3, SCO2, RACK1, KLK6, NKX3-1, LGR5, SLC47A1, STRAP, AHCY, TNFSF11, DRD2, FBXW4, ACSL1, SLC17A3, IDH3B, UBE2C, ELF4, NDUFAF7, DGKH, ANKRD2, DLG1, FAU, PHB1, PRKACA, PIK3R4, GRP, PSMB11, ICMT, IPO7, SLC35H1, CTSG, ARR3, PPP1R9A, SKA1, PSMD10, RFX4, LCOR, WFDC3, C1QB, HGS, TNIP3, CPT1A, NSMF, SLC9A8, DLG3, GNG8, RRAGB, ACVR2B, ULK1, APAF1, CER1, FBXO31, CCKAR, ARPC4, MYD88, SLIT2, SCRN1, NBL1, LIF, ALG10, RHOA, CAVIN3, NR2E1, PIK3R2, SEC16B, IFNW1, IRX3, ITGA8, ARF6, NOX1, RNPEP, DLX2, SELENOS, FADD, SOBP, HPSE, CST9, KIF22, FZR1, SOX11, MYO5C, SRC, MICB, SMTN, CEPT1, PRKDC, CD34, HDAC7, AP1B1, CNGB3, TRIM62, RPL35, GATA4, HP, CCDC22, ZNF23, MED8, USH1C, RSAD2, VAMP4, SRF, MRPS26, ZNF703, MMD, NVL, EIF4B, RPL36, GSTZ1, PRKCD, PPAN, ARG2, PKD2L1, SOX6, PDZK1, ABCE1, LARS1, BBS2, SPTB, TIPARP, ISG15, SETD2, HS6ST3, SIGLEC14, NAPEPLD, IL23A, RACGAP1, SMYD1, RNF213, CASP8, EPB41L4B, CALCA, GPD1L, CARMIL1, GATA3, LGALS9, KCNN2, SENP1, B9D2, DPY30, DLG4, DBT, TCHP, SART1, RSPO2, HLA-DOA, APOA2, NTRK2, TGFB2, CD74, HMGB2, NLRC4, ELOC, NCOA6, LIMK2, BTC, VTCN1, ALPL, RING1, SPACA7, HSP90AA1, RGCC, PTPMT1, CACNA1G, DENND4C, NEK11, PTAFR, UCN, CXCR4, TBCC, NAGPA, DCTN3, CDH11, BMAL1, PRUNE1, CHST3, GLCE, FGF13, PPP2R3C, PGM5, KCNJ3, FZD6, SEMA3F, SCP2, PLK2, CYP1A1, LONP2, RENBP, CCL5, VEGFD, THBS4, CDSN, NOL3, NLE1, CELSR3, CASP3, ENTPD5, ATP6V0D2, CDC42, IGBP1, FOLH1, MAP3K11, HRH3, PKDCC, ZGLP1, ADORA2B, SMARCA5, IMPA1, FSTL3, RPL30, LIPE
Column: pone.0200003.s006.txt--Unnamed_235

Genes (667): BET1L, SLC8A3, COX4I1, SLC10A5, RANBP9, OLFML2A, MBNL1, MYOZ1, S100A10, ZC3H12D, TAMALIN, CTPS2, CRYAA, CCNB2, EHD2, APLP1, WNT1, IGF2, ATP1B1, UGGT2, ZDHHC21, ATP10A, NOS3, ELN, CD36, SHROOM2, ALDOA, TAOK1, ITGB4, SCN2A, SIRT1, ULK1, MEOX1, CTNNB1, KAT2A, TSG101, AURKC, FZR1, IVNS1ABP, IL22, CD44, APOA4, TUBA1B, CPT1A, PLCE1, CSF3, HTT, ITGB3, RUBCN, INCA1, ATP13A2, GSK3B, TAB3, PSMD11, SELP, RAB5B, RAB30, CMPK1, KIFC2, HAUS1, E2F8, FHIT, BSG, RALBP1, MYBPC3, PSMB11, CDK19, PNO1, BANP, CAMTA2, MATN3, IL17B, CTH, GAPT, RHOD, IL4, PIP5K1A, HLA-DRB1, NEFL, KCNC2, RASIP1, THRA, EXOSC4, KLF2, LAMTOR2, TFAP2E, FLRT3, BMP4, RPAP2, STAT5A, NUP214, OR51G2, PPM1A, HBB, TFE3, ENPP1, SH3GLB1, ATP1B4, USH2A, NCOA2, EDN1, VARS2, PLSCR1, RBPJ, SPRR2E, GJA1, STIL, PPWD1, VCPIP1, ELK1, CCDC8, NECTIN4, SLC35C1, PLD6, CACNA1C, GNG12, NR2C1, BCL2, TMEM88, JPH1, PAX2, RPS16, PCSK1, RAB3GAP1, ZNF26, F2RL3, GAD1, NUP155, PIP4K2B, MED18, FGF1, RPL35A, DLG1, GLYAT, RXRA, ALOX15, CHMP1B, STX18, FGFR3, ATG12, APBB1, HRAS, RBMX, TP63, F2, DMRT2, MCOLN3, HARS2, RNF8, DMD, PTGDS, ZBED3, MRPS15, AEBP1, FLT1, IFT172, TNF, P2RY2, ST3GAL4, WDR1, STRADB, GPER1, QSOX1, THRB, PPFIA1, MCUR1, PDLIM7, ASTL, WNT9A, DCN, TOMM7, ZRANB3, CAV1, FST, DPEP1, SIAH2, AJUBA, ITLN1, NID1, CXCL12, PDHA2, GAP43, CR2, DEFA1B, KDM1A, CATSPER3, LAMTOR5, OPHN1, RAB3A, BUB3, EIF5A2, SHMT2, PRDM16, RGCC, ATP8B1, KCNK3, FLCN, CACNG7, CUL4B, IGFBP3, APLN, BCL2L1, SFN, ASH1L, ARSB, ARHGDIA, STIM1, KRABD1, PSPN, RBP4, WASL, KLHL2, CHGA, NDUFB9, WRAP53, EMD, SUCLG1, SMAD3, ARRB2, RAP1A, DNAJC6, DHCR24, WWC3, ANXA5, CXCL9, MMS19, NR4A3, KRTAP9-1, WNT5A, PHAX, IL12A, FBL, DLL4, DEFB105B, NIPAL4, OCRL, INO80, KCNMB1, ZNF830, GTF2H2, CDC42BPG, MDM2, DNMT1, MYL6, CLIP1, SNAP23, COX5B, PTGER2, AMBRA1, SLC38A11, NR0B1, SLC39A6, MYF6, PRORP, TFCP2L1, BOD1, LMAN1, EGF, RNF13, ROS1, ANXA1, TBC1D3B, SLC17A3, DNM1, RBM23, TCP10L, FZD7, DDR2, SNRNP200, ACSL4, GABRD, IL2, CFLAR, PFKM, P2RY1, MCRS1, AIMP1, ST3GAL5, TFAP4, EBI3, OR5K2, TSTD1, B3GNT8, NR2E1, PDYN, JAK2, ONECUT1, MIF, DEFA1, BAK1, FZD3, ACVR2B, SART1, DNAJB6, CNGA4, YOD1, CORO1A, TADA2A, MICAL1, CATSPER1, LTK, TP73, TCF12, KIF9, RTN4RL2, TMED10, CCR5, GPAM, PPP1R14C, EPHA3, KCNS3, DOCK2, USP28, COX7B, RASGRF1, FXYD2, RPS17, ATP6V0D2, KCNN2, SFTPD, CASP9, ADA, CAT, PLA2R1, FMNL2, BIRC3, MARVELD3, AKAP8, SKIL, HTRA2, PCYT1A, FCGR3B, NCF1, CITED1, NTN4, RAD21L1, LRP8, FBXO11, GREM1, ATIC, AGT, NEUROG1, ALYREF, CDK1, AVIL, PIKFYVE, CREB1, CLTC, RALA, C4A, ADCY8, NSDHL, FARP1, THBS4, DLG3, SYVN1, REN, COPS7A, CDCA3, PIGK, UBE2N, SERINC5, CXCR3, ERLIN1, DLC1, S100A12, UQCR11, SERPINB2, C8B, RGN, FOXJ1, CACNG6, MYLK, ALG12, SAT1, ACSS2, STC1, CFAP74, PI4K2A, NTSR1, SRP68, TRIM21, BMPR1B, ANAPC10, KPNA7, CDCA5, GNAI3, PTPRZ1, SOX17, PRKAG2, ME3, RHOA, ERRFI1, HMGB1, CCL24, ATXN1, LGR6, TXNDC8, LGALS3, CDK6, PLPPR5, PTPRF, TBX4, INTU, CYBB, TMEM115, PRKDC, FGFR1, CYP46A1, PEMT, PHLDA3, SLC6A4, ANXA11, SURF1, ERCC2, THBS1, CNR1, SETX, SCARA5, FFAR3, NOL3, GIP, IL20RB, CCL11, PDE4C, MUSK, TRIOBP, RPL39, SLC5A3, LONP2, SYT8, GATA3, MCU, GAS6, TYRO3, UQCRHL, DDX20, APC, SHPK, DUSP9, RELN, SLC26A3, RPS6KA1, APAF1, KISS1R, TYMS, ANO7, MVD, WNT16, PCDHGA12, PHLDA1, C8orf44-SGK3, SPO11, CFH, VCL, FPR1, TCIRG1, NPPC, PSIP1, SAE1, TGFA, RPS6KB1, DTL, ABCD1, DMRTC2, GRIA2, SNF8, AKNA, STAG2, B9D1, ACADS, PTPN22, ID1, ARR3, OR4F16, SRC, SFRP1, RAB11A, EIF4G2, CIB1, GTF2F1, HAO1, ITPR2, RRAS, SLC9B1, RERE, CCL21, KCNMB4, CXADR, OXA1L, PARL, NKX2-8, CPA3, CALU, RSPO2, BRSK2, MAJIN, NR4A2, ZNF24, PLXNA3, AIFM1, NPSR1, PLPP1, HERC2, SMPDL3B, PRKAA1, HLA-DRB5, KISS1, RAMP2, ZFP36L2, IFNA8, OR1L4, CEBPA, MMD, FN1, LAT, PSMC2, PALB2, ELOVL2, CEMIP, APBB2, NQO1, TCF7L1, SCG2, HLA-DRA, MEOX2, AP2S1, SLITRK6, DDR1, SPOCK1, IFNA2, OR2T35, ATP6V1B1, EFEMP1, RICTOR, FOXP3, PKN1, SLC29A3, CHST1, BDH2, CAMK2G, BCAS3, CDH16, ECE1, ADAP2, XRCC5, RIPK2, PTGDR2, DHX16, RIMS1, JAK3, CCL25, GK2, KHK, ERGIC2, CYP4A11, PSME1, SRI, ATM, RB1, ERBB2, UBC, ALDOB, SLC25A5, FCER1A, PHB2, CYP19A1, RRAGD, APP, PSMA2, GPCPD1, NME8, SPANXB1, TIMP2, ATP6V1A, VPS13A, SMURF1, MAGEA2, NCK2, PTGDR, KHDRBS1, RAB13, ADCY4, HAUS6, CDON, CDC42, OPRK1, CRYAB, ADGRB3, BMP6, CCDC39, OR51B2, CD79B, KCNG2, ROBO2, COL6A1, HACD1, IDO1, RAC1, CYFIP1, DLST, LEF1, MYB, TNFSF14, PPM1B, TGS1, PTPRH, BPTF, GDF3, PDE9A, SF3B5, CD70, TMEM74, AGBL3, PLA2G4A, CNTN2, SLC35B3, CLCN1, ADSS1, RASEF, CDA, NRG4, GGT6, KLHL40, PSME2, HNF1B, SIX1, SRPK1, SP2, GJA5, PRKN, USB1, CHIA, NCKIPSD, UBQLN1, NOB1, VPS45, NHERF1, PTCD2, LPCAT4, CHAF1B, CDK5RAP3, SRPK2, PLRG1, HP1BP3, UCHL5, SIPA1L3, PPP1R12B, IFNA4, KL, AGTR1, PTK2, SHANK1, CEBPB, TM6SF2, CYP26C1, AP2A1, PQBP1, MTAP, ANKRD17, DNAJC13, ANGPT2, KDM1B, CHMP4B, IL34, MORC1, JUP
Column: pone.0200003.s006.txt--Unnamed_236

Genes (669): KCNJ2, NEURL1, CCDC78, NLGN1, LSM4, NOTCH2, USP1, IFI16, IL10RB, PAX5, SFRP4, IFT56, MBOAT1, HACD3, PRKCD, ILK, RAPGEF3, PRKG2, MED10, GCKR, ATP9B, LGMN, HOGA1, RPA3, TIMM23, AKT2, STK17A, RPS6KA4, CYTH3, S100A9, CPLANE1, FBXO7, COPB1, ENY2, TTC8, RHOU, PRELID1, DNAJA1, GP5, NIPSNAP3B, WNT16, TSSK2, LY96, UHMK1, H3-3A, MAFG, C2CD4B, RBL1, WNT5A, RFTN2, SLC26A8, FDX1, COG8, RNF8, LAMB2, MLKL, CORO1C, IRF4, GREM2, DAP, ICE2, ESRRA, SALL1, S1PR5, CNGA3, RCC2, XCL1, RIPK2, RNF111, IDE, AXL, BCAP31, CRHBP, CEP55, OLR1, PSMD2, PGF, PPM1B, FCGR2B, MAP2K2, MYH6, SYT2, PSMC6, RAPGEF2, ODF2, OBP2B, KAT2B, SCN5A, SCN11A, IL21, NPHP3, ABCC10, CBX2, GRN, PARP16, VCX, SELENOS, SLPI, SREBF1, CUX2, CNIH2, ING4, PTK6, MYO3B, FRYL, SHH, KNSTRN, OXCT1, FGA, LTB, HSPA2, BRSK2, TTYH3, ZW10, NMUR2, VPS18, CD47, TUBA1C, EPHB1, HFE, TBC1D21, GRM6, VSIR, GBX1, NDRG3, AANAT, COX8A, CENPH, ACO1, AQP6, SERPINB3, BBS4, CAT, PICALM, GFRAL, VDAC2, PRLR, FSCN1, AURKA, NUP93, SLX1B, SLC20A2, HINT1, PTPN5, ZNF784, PPA2, DHFR, SLC25A24, RP1, MELK, PLEKHG4, GEMIN7, KCNQ4, HSF2BP, HNF4A, MYO18A, HMGCS1, ZC3H3, NFS1, WAS, FZD4, TTK, TLCD3B, NEK11, BRCA1, BBS7, TSPO, TERF1, TARS3, PDS5B, PRKAA2, PLA2G10, CTSV, PGLYRP2, SEMA7A, CABYR, PTCH1, SUPT3H, IL10, MSTN, MFF, KIDINS220, CYFIP1, SPA17, CACNB2, UBE2M, SDC1, MYO1A, PSMB5, MTCH2, RPS9, SNX15, SNAPC4, GUK1, MAGI3, MAPK11, HPCA, PRKACB, IMPACT, ZNF681, MDFIC, IL6, NCAN, ST6GALNAC5, NEDD4, ADRB2, SFRP2, PIK3CG, SGF29, CERS5, ATRX, NDUFAB1, BMAL1, SRF, TAF7, LCT, LOXL2, DSC2, MRPL4, CHMP1A, CALCA, NAGPA, ABL1, ERCC5, PLA2G6, CTNNB1, CHTF8, GLI3, MCFD2, ACP5, RFC2, MKRN1, ITIH5, TIRAP, SAC3D1, KLHL10, GAS2L2, SLU7, RPL36, INPP5K, MTTP, PLXNB3, PUM3, KCNA4, CFLAR, ZNF28, GPR173, EN2, WASL, CD28, NLRC3, PITX1, TBR1, UBE2B, IL31RA, SPTBN1, GET1, SUPT7L, PLAUR, PIK3CA, VEGFC, TBC1D30, RIPPLY1, SLC7A9, PPIG, ITM2C, NAP1L2, RAE1, ROCK1, WDR43, GJB2, GCG, RAC1, AKT1, RGS19, CCDC86, CAPN10, IFITM2, NR2F6, GBGT1, GLDN, UNC13B, TSG101, FKTN, CGAS, CASR, SLC25A19, DCSTAMP, ATR, DUSP7, ETNPPL, ANG, FBXO31, MAPK14, HLA-DRB4, PSMD12, ITGB5, CNGA4, KCNA1, SFRP1, TREX2, ATP5MK, PCCA, DOK1, NEDD1, ALG13, ACTR2, VPS4B, RABEP1, OR2T34, STAT6, GEMIN5, SCT, IFT80, CRTAM, ATP6V0B, MYOG, NRXN3, SYNJ1, RUNX3, GPX1, PIAS3, HGS, CDH2, CYB5R2, TUBD1, AAAS, SYNE3, FZD10, ATG5, FBXW5, CASK, TIMELESS, MAPK10, AGTR2, ANAPC15, PDE4D, WT1, LILRB4, NRK, GHRL, LEP, LMOD2, BARHL2, DNASE1L3, FAM131B, FABP4, TRIM32, CNTN2, CTPS2, NBR1, DHX58, NSRP1, AMFR, POM121, COBL, TNFRSF18, NCF4, EDA, ATAT1, CD84, LLGL1, SMYD3, NEK3, PKDCC, RAB41, DRGX, ZEB1, GRIA4, HIF3A, BOK, GTF2H1, SMAD2, NUP155, SLC26A1, JAG1, PIAS1, TADA1, INPP5F, NASP, ALG2, IL36B, RXRG, DRD2, GNA13, SYF2, ITCH, KLK13, STAT5B, ITGA8, PDGFRB, MTHFD1, IMMP2L, RPS11, APOA2, PHC1, CALM3, EMC7, ADD3, FUT8, ALOX5, EIF2AK3, CDK5R1, DSCAML1, SLC44A4, TSPY1, IQGAP2, GLRX5, CDC27, MAP1LC3B2, PSMF1, IDO1, PARK7, RGS14, KCNMB2, INS, FPR2, TRDN, RHOH, EYA1, ACADSB, ABRA, H2AC25, VCAN, P2RY2, NRXN2, ATP7A, MRPS18A, DNAJA3, LZTS1, PDGFB, H1-0, AK4, CCKAR, MSC, ADAMTS12, MGST3, KRTAP1-3, XBP1, ADCY3, ALDOB, OR5P3, ETV6, BTG2, RECK, APC2, CSF3, CACNA1A, CTSO, A2M, ST3GAL1, WFS1, ENPP1, MTOR, MRS2, TNXB, NCBP1, RNF113B, RPL19, SHISA7, OR51Q1, AHI1, KLRK1, CDC42EP5, ACVRL1, SNAI2, NOS2, CHMP4B, OSR1, CASP2, SNX19, SLC9A1, GGT5, ADRB1, FN1, MMP9, TMEM9B, CDX1, ARFRP1, WNT7B, IFT81, MYLIP, CDK5, OR7G2, WNT9B, ACE, ST6GALNAC4, BMPR1A, GSTM2, CD36, RAB11A, GPLD1, ARIH2, PLA2G4A, POU4F2, LRP6, MAPK9, POLR3G, MYRIP, NKD2, TYROBP, PIK3R4, HNRNPH2, AKR1A1, SLC25A14, PRG2, KDM6B, RASGRP3, CXCL2, SLC5A7, SALL4, WNT11, KIF21B, HYAL2, PAX2, CD44, SPEN, ITPR3, TBC1D14, VEGFA, ALPK1, DZIP1, ENPP4, PRKAR2B, KLHL25, TNFRSF12A, CCSAP, TRAT1, EIF4EBP1, EXOC3L1, OSCP1, PRKD1, AIM2, CFL1, PKD2, SFN, GNGT1, HIVEP3, SYK, MAN2B1, ADA, SLC35C1, ST8SIA2, SMPDL3B, CARD11, NLRP12, SLC12A2, DSE, CRB1, RAB7B, KIT, TJP2, SNX32, ZFPM2, MYZAP, NOX4, F7, APLN, HSP90AB1, NPM1, SPTBN2, GZMB, AVP, CCL3, PENK, MEX3C, NFASC, CCL16, GABBR1, ITGA2, NGFR, PRKN, RAC2, MAGOH, MMP2, CARD9, ITGA5, CACNA1H, CEBPA, MX1, PTPN2, LRGUK, SPTBN4, RP2, TSKS, THBS4, C5AR1, NHERF1, STK3, MRPL44, SLC6A3, TRDMT1, BLOC1S6, NAPG, PTPRO, PEX14, GAREM1, CTLA4, SORL1, BAK1, CARNMT1, GNL3, DPYSL5, OR2Z1, TUBA4A, PFKL, EGFR, GHR, FGF1, HSPD1, CTDSP2, MAPT, OR4K5, NDUFA9, NR1H4, RAB9A, GABRA2, PPID, PGGT1B, STRC, CACTIN, KLK5, UBE2D1, PPARGC1A, ATP2A1, TRAM1L1, FAP, OR56A5, GBX2, HAUS2, CTSK, RASSF2, BABAM1, SNAPIN, KCNG3, NR0B1, TBC1D3B, ZNF16, SDK2, KCNJ9, TNFAIP3, TRIM27, MRPL53, ADGRL3, LARP1, CHMP3, HACD1, FLOT1, CHRNA6, KIFC3, PLK1, SORT1, P3H1, FURIN, NLRC4, PRODH, GRIK2, RPL10, TEX14, TMED7, ANOS1, GOSR2, SMAD1, PSMB2, DNAJC10, RAN, TERT, SOD1, EREG
Column: pone.0200003.s006.txt--Unnamed_237

Genes (661): PDK2, MEP1A, FXYD2, MAP2, NTHL1, FLRT1, RGCC, EDEM2, PPP1R1A, PRKCI, LRP8, TMPRSS12, DLG2, LTF, ACVR2B, INHBA, ISCA2, SBF2, NLRP10, EHMT1, EDA, FGF1, CASP8, HS2ST1, INSR, HSPA8, IFT54, NUP58, DRD4, NT5M, COL11A1, KIT, NRXN1, MAPK3, MCHR1, ADK, PGLYRP2, CETN1, SLC31A1, BAD, FANCL, STK26, MRPL11, BCL2L1, IL7R, FPR3, GGTA1, LRRC38, CCT5, XBP1, ALDH1A2, PTK2B, P2RX5, PLAGL1, CSGALNACT1, BMP2, CLASP2, KL, CYP26A1, ARRDC1, RAPGEF4, CALCA, MTAP, OR10G3, SEMA7A, OOEP, NMNAT1, NHERF1, C20orf173, SLC12A9, FABP6, TNFSF18, RAPSN, PRKN, IFT122, HSF4, RPRD2, UPF1, ACAP1, CYTH1, MX1, PAX7, KITLG, ROCK2, SNX12, HIPK3, NRG1, ATP13A4, RPGRIP1L, ARIH1, EEF2, TFAP4, FYN, GALK1, KIF5A, JAG2, STAM2, FAH, SYNC, MAVS, CLEC18A, THY1, RPL18, PROX1, CBR3, NKAIN2, PLA2G15, PPP1R13L, CBLB, CORO1A, AGO4, TPM4, SNRNP48, SIDT2, CEP43, VAX1, CACNA1B, DACT1, GPR45, PIGT, CBX4, GPAT4, YWHAB, RANBP17, GRN, OXCT2, PRKAG3, BNIP3, CLU, RPL23, CRIPTO, PKD2, UNC5A, IL36B, CACNA1D, EMX1, NECTIN1, DIRAS1, TIA1, ERCC2, VTI1B, RPS13, STX7, SLC22A15, COPS5, MFN2, SNRPF, BCOR, MEIOB, PTPRG, NEXN, MAP2K1, KCNJ5, CLIP3, S100A16, ZNF593, AKAP6, CCR2, PIF1, NT5C2, VEGFA, MED1, STUB1, PCCB, ZEB2, CDK5R1, COX7C, KIF20B, KDELR1, S100A7, NME8, DGKI, RASIP1, LPL, ALOX5, ATP2B3, CFAP126, MYL9, PSMC1, GIPR, IL17A, GGN, SMARCC1, CHRM3, TBC1D10C, RACGAP1, FBXO43, RIOX2, LCK, NUP133, KCNJ6, FUT9, TNFRSF18, POLG, CEBPB, RMDN2, DAO, NPHP3, PRKAA1, SLC8A3, OR8A1, TEC, TRPM1, ACOXL, CYP1A1, SNAP47, PRKCZ, GRAMD2B, MAPK9, SDK2, TICAM2, ZFPM2, TBC1D4, NOTCH1, LY9, COLEC10, CTSC, BTG2, FGB, CDK6, IRAK4, SPI1, TIAM1, UCHL5, ECT2, B3GNT2, KIF4B, FMO2, TOMM40, EXO1, MAPK11, SIRT4, COMT, UBE2N, CCL19, HAND1, TGM4, P4HB, MECP2, CRABP2, PSMD13, SUSD2, FZD3, RNPEP, GRM1, SLC9B1, UBL5, WFDC10A, ANAPC11, RTN2, SERPINA11, MAGI3, IL1B, RGS14, ORAI1, CSF1, IFNA21, PPARG, CDKL5, MUL1, PSRC1, SAR1B, TEK, PRCC, WNT3A, PSMC6, TAB2, SEMA4C, COL4A1, ATP5IF1, KLF9, FZD5, PGAP1, EDN1, SCFD2, CCDC93, GATAD2B, CCL8, NPAT, ITGB1, BIN3, RAB3GAP2, UBE3A, HFM1, TTLL3, TSPO, LRRN1, NDEL1, PDK3, NODAL, ARV1, PAX4, AP2B1, NR1H3, ADCY7, ICAM2, OR10J1, PTGER3, ZIC1, PAK6, KCNJ4, ANKLE2, DLG1, HMGB2, TCF4, OR5P3, OLFML2A, PSMB3, STOML2, TCF3, CRTC2, USP22, EZR, RASA2, PIP, TIGAR, HFE, NDUFV2, NCR1, MSH4, SEMA6D, SLC25A10, ENG, ADCY9, RAP2A, ETV6, AMIGO1, RNGTT, SIAH3, CD40LG, LARS2, CTNNA2, RICTOR, MAP4K1, IARS2, C3, PARD3, ELANE, PDE4D, FGA, TCF7L1, MPV17, SLC36A3, ADCY1, MNAT1, TRADD, UVRAG, IFI44, HINT1, SHH, ELSPBP1, SERPINA12, CD28, SOX9, VOPP1, RTN4, MAP2K2, OR7G3, FARP2, GPRC5B, PTGS2, AKR1B10, SMAD2, ABCF1, SLC35A2, XRN2, LPAR1, ADAM10, HIF1A, IRAK1, MAPK14, PTPN11, ERCC6, CCK, MSH3, KLF1, IFI16, IKBKG, ACAD11, MAP3K20, IL10, CPNE1, ESRRG, KLHL12, CAV3, SNTG1, MIEF1, RDX, ERRFI1, LITAF, LAX1, CCR4, SLC38A2, GREM1, DNAH7, C2CD4D, SERPINB5, HPRT1, RIT1, ILF3, MCM3, MIA3, PRKCSH, DMTN, MIPEP, SMAD4, EPHB2, RNF122, CD109, CPEB2, PYGO2, CANX, GET3, MAPK1, AP4E1, GNG12, TXK, SFRP4, API5, SEMA3F, EED, PSMC4, ATG2A, POLR3D, TWIST1, ATP2A2, SPART, NDNF, PDE10A, ERBB2, ATP10D, NPEPPS, OR51G1, HNRNPA1L2, RAC1, TRA2B, ZNF346, SEC24B, GIT2, GNG13, MDM2, UBA1, POLE4, MEIS2, MPZ, EGFR, H1-6, TCIM, RBM38, FGFR1, ITGAV, UBE2D3, TBL1XR1, CHRNA5, TMEM18, CLCNKB, SIX3, CD1D, HRAS, ERAL1, SRF, CYP27B1, CAMTA1, CER1, ANPEP, HTR1B, DUSP4, CCNK, TDO2, LONP1, ATP6V1C1, TFAP2A, KSR1, ASH2L, PIGR, MYOG, GPT, IL32, CCDC62, PRKACB, EFNA4, KLRF2, PIK3CD, THBD, PTTG2, MAST3, PPP1CB, ARL6IP1, CRTAP, COL10A1, CCL2, STK24, CDC14A, EHD1, ACTB, MRPL51, SLC14A2, NDUFV3, SLC26A6, OR2T8, CDC27, FBXO31, KLF5, MC1R, PRP4K, MATN3, KRR1, LAMP2, ZNF536, RNF20, RAD54L, NOS1, STAR, PIK3CA, DHX58, ACTR3, GYG2, OSR2, MTSS2, DNAAF3, IL1A, IRF3, PLCD4, NLGN1, EEF2K, ZNF207, ITGA8, INHA, BOP1, CX3CR1, BUB1, NDUFAB1, SF3A2, ICAM1, KRTAP19-6, PAFAH1B1, CCL17, DKK1, LTBR, SARDH, EIF4A2, SYNJ1, P2RY2, AGER, ISLR, HOMER1, SPON2, PLRG1, JPH2, MCTS1, IFNA14, PRDM14, EEF1A1, TNNT2, BBOF1, RCC2, KCNE1, GRK4, KCNA2, MRPL19, ARL6IP5, CNGA3, RPS27A, ATP5F1B, PRKCH, TGFBI, ATP6V1B2, SLC25A22, UBE2D2, WNT5A, ANAPC7, TBK1, LRP6, EPM2A, ST8SIA5, SCAMP1, LEF1, CCL3, HTR2B, CD74, CFD, PDPK1, CAMSAP3, UNC45A, PARK7, GET1, SNAI1, STX10, PLK2, ARHGAP33, CTBP1, TINAG, MTARC1, SLC22A11, MASTL, DEPDC5, ITGAX, ABHD4, NUP62, MET, COX5A, RHOB, IFNG, KLHL5, KDM3A, IGF2, NME5, RAB2A, SLC25A42, DDB2, SERP2, MAP3K7CL, RPS19, CSF2, PNMA1, MYO1E, TBX1, IHH, CAMP, CAMK2A, ZNF682, KCNB2, RAB21, IL4R, OPRM1, ETFBKMT, ZNF33A, MYH3, ATP7B, MREG, KNTC1, SLC5A8, PTN, CYP2J2, RORA, OR2B3, TRIP12, HNF1A, RGS20, OTULIN, EIF4G3, S100A1, RPL18A, FOXO6, GPS2, YY1, AQP8, OR4C3, MAGEL2, S100A8, RNF34, FEZF2, DZIP1, IFNA10, REST, BRSK2, ATP2C2, HSF2BP, ERN1, PIK3CG, H2AC12
Column: pone.0200003.s006.txt--Unnamed_238

Genes (661): PEX11B, SUPV3L1, WTAP, SLC25A20, RALA, FBN1, ANGEL1, PATZ1, FGF10, UBE2D3, IFNAR1, RYR1, LRWD1, CDKN2C, MBD3L5, SAP130, SNF8, KIFAP3, PLD6, TBC1D20, FGFR4, ASCL1, NEK3, PIAS2, ETS1, HOXA10, ARL8A, PIP4P2, SVBP, ITGB1, TRIM8, ABITRAM, NR0B1, RPL21, GABRG2, CASP8, SLC38A1, TSC22D3, NTRK1, PPBP, SIRT1, TUBGCP2, MKS1, CPNE5, TFAP2A, TGFBRAP1, AQP4, BPIFC, PRDM4, GABRA3, POR, NUMBL, CAMK2B, RELN, SHANK1, IQCF1, UBC, PACSIN1, MYOCD, GPS1, RORA, MYO7A, CHIT1, PTPMT1, PTCH1, MT3, USP14, PRKRA, DEFB116, FUCA1, UBE2E2, SEC61B, NEK10, TIPE2, TKTL1, RGMA, ADARB1, GRIA1, SYNDIG1, RBM4, CHEK1, MICAL3, CLU, HADHB, ARHGAP1, FDFT1, LCMT2, OR4S1, HEPH, UGT2B7, CCL19, RAN, COPRS, LAMTOR4, TMEM79, CCL17, OR4F5, PENK, ACOX1, TGFB1, SMAD3, GRM6, ABCB6, ZNF737, AKTIP, NUP42, TMEM67, CKAP5, AKT2, NECAP1, OLFM4, SLC40A1, PILRA, RPL23A, GSTM2, ABCD3, BUB1B, DRD4, SLC33A1, ADAM9, SNRNP70, HMGA2, CTSS, NFKB1, SWSAP1, PARK7, RPL7A, TSPAN33, PNP, GSK3A, IRF1, BCL6, CNOT7, SDC3, CNOT8, SLC12A9, ARHGEF11, LAMA2, ERBB3, NECTIN3, RAP1GAP, MAP3K14, NPEPPS, GLI3, RAPGEF4, POU4F1, ITGAE, NAGLU, ATP6V1D, CHMP2A, RPS15, APOBEC1, GRXCR1, USP6, SERPINC1, HCRTR1, ZNF91, HADHA, B4GALT1, SALL4, SEC16B, GSTP1, CLIP2, MSRB1, TULP1, RGN, DRD1, CCL11, HAPLN4, ALDOA, TMOD4, DAB1, HHAT, CD2AP, SPDL1, ADAM12, BMPR1A, CR1, NEDD4, TGFA, GFM2, ALDH1A1, CA12, MTNR1B, RGL3, ACIN1, P2RY1, DNM2, UBE4B, CACNB1, ATP5F1A, PIK3R1, COQ8B, PAAF1, SDHAF4, NMNAT2, COPB1, ABCC6, PIK3CB, DRD5, PLEK, ETHE1, HES1, CDCA5, NEUROD1, NLGN3, CD83, GSN, SLC8A2, PDE2A, TMED2, PDGFB, CLDN15, DHCR24, ZNF75D, ANK1, IFIH1, PPARG, TYK2, GNRH1, CRB2, TPGS1, NR2E3, PDCD6, PYDC2, SQLE, NT5E, SYK, EXOSC7, MAP1LC3C, DNAJA3, AURKB, H4C3, CMC4, TRIM32, TOP3A, SCIN, FCRL6, MYH10, ECRG4, BRCA1, CNN2, SIRT3, RAPGEF6, CRADD, MARCKS, TLK2, DNAAF4, FURIN, DHTKD1, ADIPOQ, MYL2, SMURF1, PSME1, RBMX, SHTN1, SYT7, POLD3, ADPRHL1, PJA2, POU5F1, OR7A10, MERTK, OR2T29, SLC18A1, BECN1, AQP1, SLC25A28, GTF2H1, MTOR, XPO6, FGG, FLOT2, SOX21, HTR2A, PIK3R5, DDX17, WBP11, PLCD1, IL2, TSPY10, PKD1, VAV3, SOX18, TNFRSF1A, HACD3, G6PC2, RET, TRPM4, WNT1, NUP58, TTLL5, MEN1, PTPN5, VPS4B, UBE2D1, IL12B, ADRA2C, INPP5K, BRAF, RPLP2, PEMT, OPN3, WNT5A, ATF5, STX4, TBX2, POPDC1, ATP6V0A4, ATP2A3, GSDMD, MAD1L1, PPM1B, PRKN, PRKCD, NOTCH4, HOXB13, ARHGDIB, MYLIP, SND1, MX2, GATC, COX10, AKT1S1, PRLH, APIP, TSPYL2, NRXN3, GRIN2C, RGS21, LMO1, NRK, RRP1, RC3H1, PHOX2B, NCOA6, MSN, RPS6KA4, GDF11, GHRL, CLIP1, RNASE10, PGF, LRSAM1, HLA-DRB1, CRYGD, CATSPER4, BBS4, TRIM28, GGPS1, PRDX1, NIFK, VWF, OSBPL1A, NCOA1, PSMB7, NAMPT, HERC1, DUSP23, NUDT3, OR14L1, ATP11B, EVL, ANPEP, FAXDC2, SMO, WDR36, SYCE3, WWC1, SMAD1, SOX9, CAMK2N1, SHMT2, SEC24C, STOX2, MID1, ARF1, PSMB6, EREG, TBC1D14, OPRM1, MECP2, PLSCR3, SULF2, VWA5B2, TJP1, FOXF1, PFKFB4, RASGRP2, SHH, LRRC8D, EPO, ABI1, ZBED1, FHL2, GRIK5, BMF, NCR3, BCAR3, C2CD4D, RPL14, ITGAM, EGFR, IFNL3, CCL8, NIPBL, KCNJ3, MTDH, RASAL1, HSP90AB1, TFB1M, ZW10, FAM3C, WNT11, IL17RC, JUND, CATSPER2, PLAT, CYFIP1, CPLANE1, PHLPP1, SNX13, NPPC, OXTR, UBQLN2, NUF2, ARL6, TNIP1, MYO1B, BTBD9, FEZ1, ARPC1A, WNT6, OR10W1, CHGA, NF1, PTPRZ1, CHD1L, ANAPC13, GRIP1, NKX3-1, CDK5, TGFBR1, KAT6B, RPS19, SPEF2, ALS2CL, RGS20, ARHGEF18, PYCARD, PDE1B, CCL2, HCK, CARD11, ROBO1, HNRNPK, AUNIP, RABGEF1, PRKDC, CDK14, AVPR2, SLC9C1, KRT24, BFSP2, CXCL13, SRP54, ENPP2, NACA, TFAP2C, CLEC1B, NLRP3, VANGL2, PPP1CA, CAMK1, PSMF1, ADAMTSL4, PDCL3, PHLDB1, MS4A1, GOLPH3, CRK, BCL2, PLXND1, HLA-DPA1, VSIG4, CDKL2, EIF6, NOA1, IFNK, SEMA3D, OPRL1, NR6A1, SLC5A6, TERF1, C7, VAMP7, TINAG, IFNGR2, ASIC4, YEATS2, TEK, STK4, ALG12, PUM2, TEX14, MAP3K11, WASF2, AIM2, DHDDS, ZRANB3, SLC26A7, PSMD2, PSMC6, ASNS, ATF3, PATE4, IFNA21, NRIP1, JUN, SMAD5, ENDOG, SLC25A5, BHLHE40, H2BC21, ERO1A, YWHAE, CARD9, ZMIZ1, PLRG1, OGG1, ASB3, ABCC8, PRC1, HNF1B, MAG, SLC8A3, RUFY3, SARM1, DEFA1, POLR3G, ANKRD2, PACC1, RAB1A, DDR1, SEMA5A, PANK3, GPS2, SYCP3, ANXA1, SYT8, ABL1, IFIT2, DUSP8, TNFRSF1B, CCNB3, COL5A2, ASPM, PKD2, CABP4, ZNF33B, IL6, BTAF1, NOS2, NDUFA6, STAT3, TENT4B, OR2Z1, ARHGEF10, TGFB2, PPP2R2B, ITPR3, MIF, TAF10, GBGT1, KLKB1, H2AZ1, PTK7, OR7C1, YIPF1, CDH17, KCNH5, DNAH7, LMNA, ACSM3, MFSD1, ECE1, IGF1, MLLT11, HGF, NKAIN2, RASSF5, CD44, ACACA, NPBWR1, EIF2AK4, POU2F3, DDX54, HABP2, RAP2B, TNFSF11, CRAT, LCK, SRCAP, KMO, LDLRAP1, ESCO2, ACE2, ITGA1, GABRG3, ACOT4, ARL5B, PTGER3, BGLAP, ORAI3, ALG1, GRB2, PTPN3, LTBP4, KIT, PSMA3, ZPR1, CACNG5, ATF4, TGFB3, CEP350, RBL2, SCP2, KISS1, BAIAP2, BSG, MYADM, FADD, FSCN3, NRG3, SKP1, KLF9, POLE3, SARDH, DSG1, CD40LG, PTEN, ACSM2B, LRRC4B, MMP28, PRELP, HHIP, PRKCZ, SCRIB, GMFB, LMX1A, MAOB, THEM4, TAX1BP1, MKKS, SEMA3C, PPP1R1C, ATP6V0A1, ENY2, LRRK2, ETV3, CLN3
Column: pone.0200003.s006.txt--Unnamed_239

Paper: PMC6049916 (part 73 of 145)
